Paper: PMC6715705
Source: Rummagene, which extracts columns of genes from supplementary tables. Genes are given as human symbols even where the study used another organism, and not in the table's order.

Column: 41598_2019_Article_49111.nxml--Unnamed_0
Caption: Table 1 summarises the distribution of immunoreactivities. A high TLR2 and a high TLR**4**  Correlation of TLR1, TLR2, TLR4, TLR5, TLR7, and TLR9 expressions among each other in 313 gastric cancer patientsrsTLR2TLR4TLR5TLR7TLR9
Genes (5): TLR2, TLR4, TLR5, TLR7, TLR9
